Paper: PMC11545113
Source: Rummagene, which extracts columns of genes from supplementary tables. Genes are given as human symbols even where the study used another organism, and not in the table's order.

Column: ijms-25-11353.nxml-Table_2-Gene
Genes (7): PICALM TREM2 APP CLU APOE BIN1 CR1
